Source: Rummagene, which extracts columns of genes from supplementary tables. Genes are given as human symbols even where the study used another organism, and not in the table's order.

Genes (57): ALDH3A2, CACNA2D3, CALB1, CAV1, CHAF1A, CKMT1B, CLDN6, CXCL5, CYP2S1, DCLK1, DNMT3B, EPHA1, ETV4, FGF2, FOSL1, FOXG1, FZD5, GABRA5, GABRB3, GAL, GAP43, GPATCH4, GPC4, GREM1, GYG2, HMGB3, LCK, LEFTY1, LGALS1, MAMDC2, MAT2A, NCOA5, NMRK2, NODAL, NPM3, PA2G4, PGBD5, PIPOX, PLAU, POLR3G, POU5F1, PSAT1, PTPRZ1, SEPHS1, SERPINE1, SFRP2, SOX2, SPATA13, TENT5B, THY1, TIMP4, TNFRSF12A, TTC39C, USP44, UTP20, VSNL1, ZSCAN10
Column: gb-2007-8-11-r240-S3.xls-down_reg_es_to_eb-Symbol
Caption: HBE, HBB, and HBZ, and those involved in heme synthesis (ALAS2). Additional data files **3**  Additional data file 3Genes that are down-regulated upon differentiation of ESCs into EBs  Click here for file

Genes (186): ABHD12B, ADD2, ALDH3A2, ANOS1, AP1S2, ASH1L, AXIN2, AZIN1, B3GNT7, BEND3, CABLES1, CACNA2D3, CALB1, CAPG, CAV1, CBS, CCL26, CD200, CDCA5, CDH3, CECR2, CHAF1A, CHEK1, CHEK2, CKMT1B, COL9A3, CRIPTO, CRMP1, CXCL5, CYP2S1, DCLK1, DESI2, DIAPH2, DMKN, DNMT3B, DPCD, DPPA4, EDNRB, EIF4E3, EMB, EPHA1, ERBB2, ESRP1, ETV1, ETV4, F11R, FGF13, FGF2, FGF4, FOSL1, FOXG1, FOXH1, FZD5, FZD7, GABRB3, GAL, GAP43, GCNT2, GDF3, GLDC, GPATCH4, GPC4, GPM6B, GPRASP3, GPRC5B, GRB14, GRPEL2, GRTP1, GYG2, HAUS6, HMGB3, HMGCR, HMGCS1, IL17RD, INA, JARID2, KIF26A, KIF5C, KIFC2, KLHL23, L1TD1, LARP7, LCK, LEFTY1, LEFTY2, LGALS1, LRIG1, M6PR, MAD2L2, MAGI2, MAMDC2, MAP1S, MAP3K9, MBD2, MDN1, MOB3B, MSH2, MSH6, MT1F, MT1G, MT1H, MT1X, MYEF2, NANOG, NEBL, NELL2, NLN, NMRK2, NMU, NODAL, NPM3, OCIAD2, OLFM1, OTX2, PAICS, PAK1, PATJ, PDE4DIP, PDE7A, PGBD5, PHC1, PHLDA1, PIPOX, PLAU, PLPP2, PMAIP1, POLR3E, POLR3G, POU5F1, POU5F1B, PPL, PPM1B, PPP4R3A, PSAT1, PTBP2, PTPRG, PTPRZ1, RAP1GAP2, RGMA, RGMB, ROR1, RRAS2, SALL2, SALL4, SBK1, SCNN1A, SEMA6A, SEPHS1, SFRP2, SHISA2, SINHCAF, SIX4, SLC7A3, SLC7A5, SNRPN, SORL1, SOX2, SPATA13, SPP1, SPRY4, SRSF10, STC1, SYNCRIP, TCEAL2, TENT5B, TERF1, TET1, TFAP2C, THY1, TIMP4, TMEM33, TNFRSF12A, TPD52, TPM1, UNG, USP10, USP44, VSNL1, XPOT, ZFP42, ZIC2, ZIC3, ZNF33A, ZNF532, ZNF551, ZSCAN10
Column: gb-2007-8-11-r240-S4.xls-down_regulated_ES_to_BC-Symbol
Caption: HBB, and HBZ, and those involved in heme synthesis (ALAS2). Additional data files 3, **4**  Additional data file 4Genes that are down-regulated upon differentiation of ESCs into BCs  Click here for file

Genes (587): ABCA7, ABCD4, ABCG2, ABTB2, ACP3, ACTL7A, ADAMTS3, ADAMTS7, ADAMTS9, ADCY1, ADGRG3, ADRA2C, AGPAT4, AIMP2, AKAP12, ALPK2, AMHR2, ANGPTL6, ANKRD33, ANKRD9, ANKS1A, ANO4, ANP32A, ANP32B, AP2B1, APLNR, APLP1, APOA5, APOBEC3G, APOC1, ARAP3, ARHGAP28, ARHGEF39, ARIH1, ASH2L, ASPM, ASRGL1, ASXL3, ATG10, ATP11A, ATP12A, ATP2B1, ATP8B3, AURKB, AVL9, B3GNT4, BAALC, BACE1, BAIAP2L1, BAMBI, BARX1, BCORL1, BEND5, BIN1, BMP4, BMPER, BMPR1A, BNIP3, BRWD3, C18orf54, C1GALT1, C1orf105, C1orf50, C21orf58, CACNA2D2, CALM3, CALR, CAPRIN1, CARM1, CBFA2T2, CBX1, CBX2, CBX5, CCAR2, CCDC28B, CCDC34, CCHCR1, CCND2, CCNG1, CD1D, CD300A, CDC27, CDC34, CDH10, CDH11, CDH24, CDKL3, CERCAM, CERT1, CFAP45, CFC1, CHD7, CHTF18, CIBAR1, CIMAP3, CKAP5, CLCC1, CLCN5, CLK3, CMKLR1, CMTM3, CNNM2, COL11A1, COL13A1, COL23A1, COL2A1, COQ4, CPAP, CPOX, CPT1C, CRACD, CRH, CRYM, CSDC2, CSNK1D, CUL7, CWC27, CXADR, CYB5B, CYP11A1, CYP1A1, DAB1, DBT, DDIT4, DDIT4L, DEFA6, DIO3, DIP2A, DIPK1B, DIS3, DKK1, DKK3, DLGAP4, DLL3, DLX2, DLX5, DMRT1, DMRTA2, DNAJC1, DNAJC6, DNMT1, DOK4, DOK6, DPCD, DPP10, DPYSL4, DRD2, DYNC1I1, EFCAB11, EFNB3, EGLN1, EIF3F, ELAPOR2, ENO2, ENO3, EOMES, EPB41L2, EPHA4, EPHA7, EPHB2, EPOR, EPS15L1, ERCC6L2, ERO1A, ETNPPL, ETV2, FADS1, FAF2, FAM149B1, FAM162A, FAM89A, FBN2, FBP2, FBXO22, FCER1A, FGF11, FGF22, FGFR3, FGFR4, FIGN, FLCN, FLII, FLRT2, FLT1, FMNL2, FN1, FOXA2, FOXF1, FRAS1, FREM2, FSCN1, FURIN, FUT8, FXR1, FXR2, FZD2, G2E3, GAD1, GADD45A, GADD45G, GALNT12, GALNT13, GALT, GATA2, GATA4, GATA5, GATA6, GCNT1, GDAP1L1, GFI1, GGH, GNB1, GOPC, GPC6, GPR161, GPR20, GPR37, GPR83, GRAP2, GRHL3, GSTA3, GTPBP3, GTSE1, GYPA, GYPB, HAND1, HAPLN1, HAS2, HAUS8, HDAC2, HECW2, HEY1, HEY2, HGF, HHIPL2, HIC2, HIF3A, HIPK4, HK2, HMGA2, HMGB2, HNF4A, HOXA1, HOXA13, HOXB4, HOXB5, HOXB6, HOXB8, HOXD11, HS3ST3B1, HSD17B14, HSDL1, HSFX1, HUNK, ICAM5, ID2, IER3IP1, IGSF3, IKBIP, IL17D, INPP4A, IQGAP3, IQSEC3, ISL1, ISL2, ITGA5, ITGA9, ITM2C, JCAD, KALRN, KCNMB4, KCNQ2, KCP, KDELR3, KDM4B, KDM5B, KDM6B, KDR, KIAA1958, KIF1B, KISS1R, KNL1, KNSTRN, LAMA1, LCORL, LEF1, LGR5, LHX1, LHX8, LIPG, LIX1, LNPK, LOX, LOXL3, LRFN5, LRRTM1, LSS, LZIC, MAB21L2, MACROH2A2, MAGEA11, MALT1, MAP1B, MAPK12, MARK1, MARK4, MASP1, MBNL3, MCHR1, MCM4, MCOLN3, MESP1, METTL9, MGARP, MGAT3, MID1, MINAR1, MIS18A, MMP28, MOBP, MRPS18C, MSMO1, MSX1, MSX2, MTCL2, MTF2, MTHFS, MTMR2, MYL4, MYOCD, NAA35, NANOS3, NARF, NCAM1, NCS1, NDE1, NDUFA6, NETO1, NFXL1, NID2, NKD1, NKX2-5, NOG, NPY, NR0B1, NR6A1, NRCAM, NRP1, NRP2, NSD2, NT5M, NTRK1, NUCKS1, NUP133, ODAM, ODF2, OR13C4, OR51M1, P2RX2, P2RY11, P2RY6, P3H1, P3H2, PANX2, PAQR8, PBK, PCDH17, PCDH8, PCGF3, PCSK2, PDK1, PFKFB4, PGAP4, PGK1, PGLS, PGM3, PHF20, PHLDB3, PHOX2A, PHTF1, PHTF2, PIGL, PITX1, PITX2, PKN3, PKNOX2, PKP2, PLA2G2A, PLCXD1, PLEKHA8, PLK3, PLOD2, PMS2, POGLUT2, POLA2, POLR2C, POLR3D, POLR3H, POU3F1, PPFIA3, PPP5C, PRAC1, PRAC2, PRDM15, PRDM6, PRDX2, PRKAB2, PRLH, PRSS12, PSKH2, PSMD2, PTCH1, PTEN, PTH1R, PTP4A3, PTPN5, PTPRD, PURG, PXDN, QKI, QPRT, RAB15, RAB2A, RAB37, RAB3C, RABL6, RAD54B, RAE1, RALY, RASGRP2, RBFOX1, RCC1L, RCOR2, RDX, RECK, REEP4, RGS13, RGS4, RHBG, RIPOR2, RNF175, ROR1, RPL5, RPS20, RRM1, RTTN, SAMD1, SAMD11, SARNP, SCD, SCUBE3, SCYL1, SDHAF4, SEC61A2, SEC61G, SEMA6D, SENP5, SENP8, SERPINB6, SERPINB9, SERPINE2, SESN3, SFXN1, SGO2, SHD, SIPA1L2, SIRT4, SLC12A4, SLC16A2, SLC16A3, SLC17A9, SLC1A6, SLC24A2, SLC25A15, SLC29A2, SLC2A14, SLC31A1, SLC35G2, SLC36A4, SLC39A2, SLC5A12, SLC9A3, SLCO1A2, SLX1B, SMAD6, SMAD9, SMARCA5, SMARCE1, SMC6, SNAI1, SNAPC3, SNRPE, SOX17, SP6, SP8, SPATA7, SPC24, SPSB4, SQLE, SRC, SRGAP2, SRP68, SRSF12, SSH1, SSX2IP, ST3GAL6, ST6GALNAC3, STARD4, STAU2, STRA6, STX2, SUFU, SUGT1, SUMO2, SVBP, SYNDIG1, TAF5, TAFA5, TAL1, TBC1D1, TBL1X, TBX3, TBX6, TBXT, TCF21, TCF3, TEAD1, TENM4, TFPI, TLE3, TLN2, TM4SF19, TM6SF1, TM6SF2, TMC6, TMEM132A, TMEM185A, TMEM190, TMEM31, TMEM74B, TMIE, TMOD1, TNPO1, TNPO2, TONSL, TP53BP2, TPGS2, TRH, TRIM11, TRIM36, TRIOBP, TRMT1L, TRO, TRPA1, TRPV2, TSGA10IP, TSLP, TTC7A, UBA2, UBQLN1, UNC5B, UNC5C, UPK2, VEGFA, WDHD1, WDR24, WDR27, WDR54, WFIKKN1, WNT11, WNT3, WNT5A, WNT8A, XKR4, XRCC4, YEATS2, YIF1B, ZCCHC3, ZCRB1, ZDHHC19, ZDHHC4, ZG16, ZNF516, ZNF600, ZNF625, ZNF8, ZSWIM1
Column: gb-2007-8-11-r240-S10.xls-EB_not_es_bl_breast_epith-Symbol
Caption: in heme synthesis (ALAS2). Additional data files 3, 4, 5, 6, 7, 8, 9, **10**  Additional data file 10Genes that are up-regulated in EBs when compared to breast epithelia  Click here for file

Genes (1270): A1CF, A2M, ABCB9, ABCC4, ABCC5, ACE2, ACKR5, ACRV1, ACTN2, ACTR8, ACVRL1, ADAM12, ADAM9, ADAMTS18, ADAMTS6, ADAMTS9, ADARB1, ADCY8, ADD2, ADD3, ADGRA2, ADGRD1, ADGRF1, ADGRF5, ADGRL3, ADGRL4, ADORA2B, ADRA2B, AFP, AGR2, AGT, AHNAK, AHSG, AIPL1, AK1, AKAP7, AKR1C1, AKR1C2, ALAD, ALAS2, ALDH3B1, ALDH6A1, ALG13, ALK, ALPK2, ALPK3, ALS2CL, AMHR2, AMMECR1, AMPD3, ANGPT2, ANK1, ANKRD1, ANKRD31, ANKRD33, ANKRD9, ANO7, ANOS1, APC2, APLN, APLNR, APMAP, APOA4, APOBEC4, APOD, APOL2, APOM, APP, ARFGEF2, ARHGAP21, ARHGAP35, ARHGEF10, ARHGEF10L, ARHGEF12, ARHGEF17, ARHGEF25, ARID1A, ARMC5, ART1, ART4, ARVCF, ASB10, ASCL3, ASIC1, ASIC4, ASMTL, ASXL3, ATAT1, ATE1, ATF3, ATF5, ATF7, ATG10, ATL2, ATOH8, ATP10A, ATP1B2, ATP2B2, ATP4B, ATP6V1C1, ATP6V1F, ATP7B, ATP8A2, ATRNL1, AURKA, B3GNT3, BAALC, BAZ1B, BCAP29, BCL2L1, BCL2L11, BCL6B, BCORL1, BDKRB1, BHLHE41, BICD1, BLOC1S3, BLVRB, BMERB1, BMP1, BMP4, BMP8A, BNC1, BRSK1, BSND, BTG2, BTNL9, BUB1, C1QTNF6, C1S, C1orf105, C1orf116, C20orf141, C6orf141, C8B, C9orf85, CA12, CA13, CACFD1, CACNA1A, CACUL1, CADM3, CADM4, CALCOCO2, CALCRL, CALHM5, CAMK2A, CAMK2B, CAMTA1, CAPS, CAPZB, CARMIL2, CARMIL3, CASKIN1, CBARP, CC2D1B, CCDC198, CCDC3, CCDC80, CCL14, CCL24, CCN4, CCND2, CCNE2, CD109, CD300LG, CD34, CD40, CD80, CD9, CDC25C, CDC27, CDC42EP4, CDC5L, CDH11, CDH17, CDH18, CDH22, CDH23, CDH5, CDH8, CDK2, CDX2, CELF3, CEP85, CFAP157, CFAP206, CFAP251, CFAP74, CFAP91, CFB, CFH, CFTR, CGA, CHD5, CHN2, CHRM2, CHRM5, CHRNA2, CIBAR1, CILP, CIMAP1D, CITED2, CLCA1, CLDN1, CLDN18, CLDN5, CLEC16A, CLEC1A, CLP1, CLSTN2, CMIP, CMKLR1, CNOT2, CNOT4, CNRIP1, COA3, COBLL1, COL11A1, COL15A1, COL1A1, COL1A2, COL26A1, COL2A1, COL3A1, COL4A2, COL4A6, COL5A1, COLEC10, COLEC11, COMMD4, COPA, COPZ2, COQ8A, CP, CPEB3, CPNE7, CPOX, CPSF1, CREB3L1, CRISP1, CRYM, CSDC2, CSF2, CSPP1, CTF1, CTIF, CTSE, CTTN, CTTNBP2, CXCL14, CXCL9, CYP19A1, CYP1A1, CYP2C9, CYP3A4, DAB2, DAB2IP, DACH1, DAGLA, DBNDD2, DCAF6, DCAF7, DCN, DCST1, DCUN1D1, DDAH1, DDR2, DEFB106A, DES, DHX32, DIAPH1, DIDO1, DIO2, DIO3, DIP2C, DIPK2B, DISP2, DISP3, DIXDC1, DLC1, DLK1, DLL4, DMPK, DMTN, DNAH11, DNAH3, DNAH9, DNAJB4, DNAJC6, DNM1, DNM3, DOC2B, DOHH, DOK4, DOK5, DOK6, DPEP1, DPF3, DPYS, DPYSL5, DRAP1, DRD2, DST, DUOX1, DUSP10, DUSP15, DUSP9, DUX1, DUX4, DYNC1LI2, DYNLRB1, DYRK1A, DYRK3, DZIP1L, ECE1, EDN1, EFEMP1, EFEMP2, EFR3B, EFS, EGFL6, EGFR, EHMT1, EHMT2, ELAPOR1, ELK1, ELMO2, ELSPBP1, EMCN, EMILIN1, EMP1, EMX2, ENTPD3, EPB42, EPHA5, EPHA7, EPHA8, EPHB3, EPM2A, EPN1, EPO, EPOR, EPS8L3, ERBB4, ERCC4, ERCC6L2, ERG, ERMAP, ERVFRD-1, ESS2, EVA1B, EVI5L, EXOC3L2, EXOC6B, EYA4, F2R, F2RL2, FABP3, FAM110D, FAM13A, FAM153A, FAM162A, FAM170B, FAM194C, FAM199X, FAM3D, FAM9B, FARP1, FAXDC2, FBLN1, FBLN2, FBN1, FBP2, FBXL18, FBXO24, FCN2, FECH, FERD3L, FGA, FGB, FGF1, FGF10, FGF18, FGF22, FGF23, FGF6, FGG, FHAD1, FIGN, FKBP3, FLRT2, FMNL2, FMO1, FMOD, FNDC1, FNDC5, FOLH1, FOLR1, FOXD1, FREM1, FSTL1, FSTL3, FSTL4, FUT3, FUT6, FUT7, FXR2, FXYD3, FYCO1, FZD4, GAB1, GABRE, GAD1, GAL3ST2, GALC, GALNT13, GALNT15, GALNT5, GARIN4, GAS1, GAS2L2, GAS7, GATA1, GATA5, GATA6, GBF1, GDF15, GDF2, GEMIN7, GFER, GFI1B, GGA2, GHR, GIPC3, GIT1, GJA4, GJB1, GJC2, GJD2, GLCCI1, GLIS1, GLRX5, GM2A, GML, GMPR, GNAI1, GNAO1, GNAS, GNB3, GNB4, GNG2, GNG4, GNPTAB, GOLGA3, GPATCH4, GPC5, GPLD1, GPR153, GPR158, GPR161, GPR162, GPR25, GPR4, GPR6, GPRC5A, GPRC5C, GPSM1, GPX5, GREM2, GRIA1, GRIK5, GRIN1, GRIN2A, GRIN2C, GRK2, GRK5, GRP, GSE1, GSN, GUCA1B, GUCY1B1, GYPA, GYPB, GYPC, GYPE, H2BC13, HABP2, HADHA, HAND1, HAND2, HAO2, HAPLN1, HBB, HBE1, HBG1, HBG2, HBQ1, HBZ, HCN3, HDAC5, HDAC6, HDAC7, HDHD3, HECW1, HELZ2, HEMGN, HEMK2, HES1, HEYL, HFE, HGD, HIBADH, HIC2, HIF3A, HIPK2, HIVEP1, HLCS, HMX1, HNF4A, HOXA13, HOXA7, HOXB3, HOXB5, HOXB6, HOXB8, HOXB9, HOXC6, HOXC9, HPS1, HPSE2, HPX, HRH1, HRK, HS6ST2, HS6ST3, HSD3B2, HSPA12B, HSPB6, HTN1, HTR1E, HTR6, HTRA2, HTRA3, HUS1B, IBSP, ICAM1, ICAM3, ID3, ID4, IFI27L2, IFNA4, IGFALS, IGFBP3, IGFBP4, IGHMBP2, IGSF21, IHH, IKZF2, IKZF4, IL17D, IL1RAPL1, IMPDH2, INSRR, IP6K3, IPO11, IQSEC1, ISL1, ISLR, ITGA11, ITGA2, ITGA9, ITGB4, JPH2, KALRN, KANK3, KAT6A, KCNAB1, KCNB2, KCNC3, KCNE4, KCNH7, KCNIP3, KCNJ1, KCNJ4, KCNK10, KCNK16, KCNK3, KCNK5, KCNMA1, KCNMB2, KCNQ3, KCNS2, KCTD1, KCTD17, KCTD20, KDELR3, KEL, KHSRP, KIAA1217, KIF13B, KIFC3, KIR2DS1, KIRREL1, KIRREL3, KLF1, KLF16, KLHL29, KLK15, KLK2, KLK3, KLK6, KLK7, KMT2C, KNL1, KREMEN1, KRT83, KRT85, KRTAP1-5, KRTAP13-1, KRTAP2-1, KRTAP4-2, KRTAP4-5, KRTAP4-6, KRTAP5-8, KRTAP5-9, KRTAP9-8, KSR1, L3MBTL1, LAMA1, LAMA4, LAMA5, LAMC3, LDB3, LECT2, LGI2, LGI4, LHFPL6, LIMD1, LIMS2, LIX1, LLGL1, LMAN1L, LMNA, LMO2, LOX, LOXL2, LOXL4, LPL, LRATD1, LRCH1, LRP2, LRRC41, LRRC43, LRRC46, LRRC4C, LRRTM1, LSAMP, LSS, LTB4R2, LTBP1, LUM, LURAP1L, LYPD4, LYVE1, LYZL6, LZTS2, MAP1A, MAP1LC3C, MAP6, MAPK12, MARF1, MASP1, MAST2, MAZ, MBD1, MBP, MC2R, MCAM, MCF2L, MED16, MEF2D, MEIS1, MEIS2, MESP1, METRNL, MEX3B, MGAT3, MICALL2, MIMS2, MIOX, MLPH, MMP11, MMP16, MMP28, MMRN2, MOG, MPPED1, MPRIP, MPZL1, MRC2, MSRB3, MSX1, MT3, MTHFD2L, MTSS1, MTUS1, MUC5AC, MUC6, MUC8, MVD, MVK, MXRA7, MXRA8, MYBBP1A, MYL4, MYLK, MYO10, MYO15B, MYO3A, MYO5B, MYO7A, MYOM2, MYOZ3, MYRF, NACC1, NCAM1, NCS1, NDFIP2, NDRG2, NDUFV1, NECAB1, NEK6, NES, NEUROD4, NF2, NFASC, NFE2L2, NFIB, NFX1, NHERF4, NHSL1, NID2, NKD1, NKX2-1, NLGN2, NLRC4, NLRP4, NMUR2, NNAT, NOL7, NOP14, NOS1, NOTCH4, NOX5, NPAS4, NPHS2, NPM2, NPPA, NPR3, NPY, NR1I2, NR2F1, NR4A1, NR6A1, NRG1, NRP1, NRP2, NRSN2, NSD2, NSMAF, NT5DC3, NTAN1, NTRK2, NTRK3, NUDT4, NUP214, OIT3, OPHN1, OR10A5, OR1F1, OR1Q1, OR2H1, OR51I2, OR51M1, OR7A5, OR7E24, OR8D1, OSBP2, OTUD7B, PALM, PAMR1, PAPPA, PAPPA2, PARD3B, PARVA, PARVG, PAX3, PAX5, PBK, PBOV1, PBX1, PBX2, PCDH1, PCDH10, PCDH12, PCDH17, PCDH7, PCDHA10, PCDHA2, PCIF1, PCNX2, PCSK6, PDCD1, PDE3A, PDE3B, PDGFC, PDGFRB, PDIA2, PDLIM7, PDZD7, PDZRN3, PECAM1, PENK, PER1, PEX11G, PFDN4, PGBD2, PGF, PGK2, PGM3, PHLDA3, PHLDB3, PIEZO2, PIGQ, PIGR, PIK3C3, PIK3R2, PKLR, PLA2G12B, PLA2G2D, PLA2G4B, PLA2G4F, PLA2G5, PLCD4, PLCXD2, PLEKHA6, PLEKHB1, PLEKHB2, PLPP3, PLVAP, PLXDC1, PLXNA2, PMP22, PNPLA2, POFUT3, POLDIP3, POLQ, POMT1, POPDC1, POU2F2, PPFIA3, PPIB, PPIC, PPM1B, PPP1R12B, PPP1R14C, PPP1R3C, PQBP1, PRAP1, PRDM12, PRDM2, PRDM6, PRDX2, PRELP, PRG2, PRICKLE1, PRKAR1B, PRKAR2A, PRKD2, PRODH2, PROK1, PROP1, PROS1, PROX1, PRPF31, PRPH, PRRC2B, PRRG1, PRSS12, PRSS23, PRXL2A, PSG1, PSG3, PSG6, PSG9, PSMB2, PTCD1, PTCRA, PTGER3, PTGES, PTGS1, PTK6, PTP4A3, PTPRA, PTPRH, PTPRM, PTPRN, PTPRN2, PURG, PVR, PWWP2B, PYM1, RAB27B, RAB31, RAB37, RAB4B, RAB7B, RABEP2, RABL6, RAD51B, RALGPS1, RAMP1, RARA, RARG, RASGRF1, RBBP8NL, RBFOX1, RBMS3, RCAN2, RCL1, RCN3, RDH16, RDX, RECK, REEP1, RELN, RETNLB, RGS12, RGS6, RHAG, RHBDD3, RHCE, RHD, RHEB, RHOBTB3, RHOJ, RILP, RIMS2, RIMS3, RNF151, RNF157, RNF170, RNF187, RNF220, RORC, RPL10A, RPUSD3, RRP7A, RSPH1, RSPH3, RSPO4, RTL5, RTL9, RUNDC3A, RUNX1, RUNX1T1, S100A14, S1PR3, SAA2, SACK1A, SAE1, SAMD1, SAMD15, SAP30, SARDH, SARNP, SBSPON, SCARB1, SCARF2, SCD5, SCGN, SCN3B, SCNN1A, SCRG1, SCUBE3, SDC4, SELENOP, SEMA6C, SEMA6D, SEPSECS, SERGEF, SERPINA9, SERPINB6, SERPINF1, SESN2, SETBP1, SETMAR, SFXN5, SGMS1, SH3BP1, SH3D19, SH3GL3, SH3GLB2, SH3RF2, SH3YL1, SHANK3, SHB, SHC2, SHLD2, SHMT1, SHTN1, SIGLEC6, SIPA1L2, SIRPB1, SIRT3, SLC11A1, SLC12A4, SLC13A2, SLC16A9, SLC17A2, SLC17A7, SLC17A9, SLC18A3, SLC1A2, SLC22A14, SLC22A17, SLC22A7, SLC25A29, SLC25A37, SLC27A2, SLC27A5, SLC28A1, SLC2A1, SLC2A5, SLC2A9, SLC30A10, SLC30A5, SLC34A3, SLC35D1, SLC36A1, SLC39A2, SLC39A5, SLC39A8, SLC41A2, SLC45A2, SLC4A1, SLC4A4, SLC4A9, SLC51A, SLC5A11, SLC5A12, SLC66A1, SLC6A17, SLC6A20, SLC8A3, SLCO1A2, SLCO2B1, SLIT1, SLIT2, SLIT3, SLITRK6, SLX1B, SMAD6, SMG6, SNCA, SNCAIP, SNCG, SNTB2, SORBS2, SORCS2, SORCS3, SORD, SOX10, SOX5, SOX9, SPACA4, SPANXA1, SPARC, SPATA7, SPC24, SPDEF, SPIN2A, SPINK13, SPN, SPON1, SPR, SPRR1A, SPRR4, SPTA1, SPTB, SPTBN1, SPTBN4, SRC, SRGAP1, SRPK3, SRPRA, SST, SSTR2, SSX1, SSX2, SSX2IP, ST3GAL2, ST6GALNAC6, ST8SIA6, STAB1, STAB2, STAC2, STBD1, STEAP3, STK3, STS, STUM, STXBP6, SUFU, SULT4A1, SUMF2, SVEP1, SYDE1, SYNDIG1, SYNGAP1, SYNJ2, SYNPO, SYNPO2, SYNPO2L, SYT12, SYT13, SYT5, SYTL5, TAC3, TACR2, TAL1, TAMALIN, TAOK2, TAS2R7, TBCD, TBX3, TBX5, TBXA2R, TBXAS1, TCEANC2, TCF20, TCF21, TDRD10, TEAD2, TECTA, TF, TFAP2A, TFF1, TFG, TFPI, TFPI2, TFR2, TFRC, TGFA, TGFBR3, TGM2, TGM4, THAP7, THRA, TIMP3, TLCD4, TLE6, TM4SF1, TM4SF18, TMC3, TMC8, TMED1, TMED4, TMEM107, TMEM190, TMEM37, TMEM61, TMPRSS6, TNC, TNFAIP1, TNFSF18, TNFSF9, TNNT3, TNS1, TOM1L2, TOR1AIP2, TOX3, TP53TG5, TPGS1, TPM2, TPM4, TPPP, TRARG1, TRIB1, TRIB3, TRIM15, TRIM36, TRIM4, TRIM62, TRIM74, TRPM7, TRPV5, TSC22D1, TSGA10, TSGA13, TSHZ2, TSPAN1, TSPAN5, TSPAN9, TTC7B, TTLL10, TTLL7, TTLL9, TUT1, TXNDC2, TYSND1, UBAC1, UBE2D4, UBTF, UGGT2, ULBP2, UNC5B, UNC5C, USF3, USH1C, VASH1, VDAC3, VEPH1, VIPR2, VPS13D, VPS37C, VSTM4, VTN, VWF, WDR44, WFDC3, WNT2, WNT8B, WWC1, WWP2, WWTR1, XAGE2, XIRP1, YOD1, YPEL2, YY2, ZBTB17, ZCCHC24, ZCCHC7, ZDHHC1, ZDHHC11, ZDHHC17, ZFHX4, ZFP91, ZHX3, ZNF19, ZNF337, ZNF444, ZNF445, ZNF469, ZNF479, ZNF484, ZNF503, ZNF521, ZNF556, ZNF596, ZNF628, ZNF703, ZNF79, ZNF8, ZNF91, ZNHIT6, ZSCAN12, ZSCAN31
Column: gb-2007-8-11-r240-S12.xls-BL_not_es_leuko-Symbol
Caption: synthesis (ALAS2). Additional data files 3, 4, 5, 6, 7, 8, 9, 10, 11, **12**  Additional data file 12Genes that are up-regulated in BCs when compared to leukocytes  Click here for file

Genes (577): ABCB9, ABCC5, ABHD16A, ACADS, ACAP3, ADAM15, ADAM28, ADAMTS10, ADAMTS7, ADAP1, ADARB1, ADK, AFDN, AFP, AGPAT2, AGPAT3, AHSG, AHSP, AIPL1, AK8, ALAD, ALAS2, ALPI, AMBP, AMDHD2, AMHR2, ANK1, ANKMY1, ANKRD13B, ANKRD6, ANP32B, APBA2, APOA4, APOB, APOE, ARHGAP1, ARHGAP30, ARHGDIB, ARHGEF12, ARHGEF15, ARHGEF25, ARVCF, ASB16, ASCL1, ASIC4, ASXL2, ATP2B2, ATP6V1A, ATP8A2, AURKAIP1, AWAT1, B3GLCT, B3GNT4, BACE2, BCL2, BDH1, BHLHE41, BIN1, BLVRB, BMERB1, BMP1, BOP1, BPNT2, BSND, BTK, C11orf21, C1QTNF6, C1orf53, C21orf58, C5, C6orf52, CA1, CACFD1, CACNG4, CACUL1, CAMK2B, CARMIL3, CARNMT1, CCDC136, CCDC198, CCKAR, CCNC, CCND2, CCND3, CCNE2, CD1E, CD22, CD300LG, CDC25C, CDC27, CDC42EP4, CDH18, CDH22, CDH23, CDX2, CEACAM21, CELF3, CENPI, CFAP157, CFAP410, CFB, CFTR, CHCHD5, CHD8, CHRD, CHRNB2, CHST13, CIMAP1D, CISH, CITED2, CLCC1, CLCN4, CLCN7, CLDN18, CLEC1B, CLIP3, CLSTN3, CMIP, CMKLR1, COL11A1, COL1A1, COL26A1, COL2A1, COL3A1, COLEC10, COQ8A, CPNE7, CPOX, CREB3L1, CRTC1, CSMD2, CTSE, CXCL14, CXXC5, CYP19A1, CYP2C9, DACH1, DAGLA, DCBLD2, DCST1, DEFB106A, DERL3, DES, DIAPH1, DIO3, DLG4, DLK1, DMAC2L, DMTN, DNAH1, DNAH3, DNASE1L2, DNM1, DOK1, DOK4, DOK6, DPEP1, DRD2, DST, DUX4, DVL2, DYNC1H1, EFNA5, EFNB3, EFS, EGFL7, EHMT1, EIF3A, ELAVL4, ELMO2, EMX2, ENAH, ENTPD3, ENTPD5, EPB41, EPB42, EPOR, EPS8L3, ERC1, ERMAP, EVX1, EXOC6, EXOC7, F2, F2RL2, FAAP20, FABP3, FAH, FAIM2, FAM20B, FASTK, FAXDC2, FBP2, FBXL18, FCHO2, FECH, FGB, FGF22, FGF23, FMN2, FMO1, FRMD1, FSTL3, FUT6, FUT7, FYCO1, FZD2, GABRB1, GALC, GALNT10, GALNT5, GAS1, GATA1, GATA4, GATA5, GATAD2A, GCC1, GDPD2, GFI1B, GHRL, GIPC3, GIPR, GLI3, GLP1R, GLRX5, GMPR, GNAS, GNG7, GPATCH4, GPBAR1, GPC6, GPRC5C, GPSM3, GRIN1, GSK3A, GSTM4, GUSB, GYPA, GYPB, GYPC, GYPE, HAND1, HAO2, HAPLN1, HAS3, HBA1, HBA2, HBE1, HBG1, HBG2, HBQ1, HBZ, HCN3, HDAC7, HEMGN, HFE, HIBADH, HIC2, HIF3A, HIP1R, HIPK4, HKDC1, HMX1, HOXB3, HPS1, HPS3, HPX, HS3ST4, HSD3B2, HTN1, ICAM3, ICMT, IFNA16, IFNA7, IGDCC3, IGHMBP2, IL1RAPL1, INSRR, ITGA2B, ITGB3, ITPK1, JAK3, KCNC3, KCNG1, KCNH2, KCNJ5, KCTD17, KEL, KHSRP, KIAA0586, KIF13B, KLF1, KLK6, KLK9, KRT83, KRTAP4-5, KSR1, L3MBTL1, LAMA1, LDB1, LECT2, LEF1, LILRA2, LIMD1, LMNA, LMTK1, LOX, LOXL2, LPP, LRFN1, LRRC71, LRRC74A, LY6G6D, MAP1A, MAP2K2, MAPK12, MAPK8IP3, MAST2, MAZ, MBD1, MCM8, MED23, MFAP3L, MFNG, MGAT5B, MIMS2, MLXIPL, MMP11, MOG, MOV10, MRC2, MRPL38, MSI2, MSRB3, MST1, MTHFD2L, MUC8, MVD, MVK, MXD3, MYBL1, MYL10, MYL4, MYO15B, MYO7A, MYO7B, NAB2, NADK, NAPSA, NCKAP5L, NDRG2, NDUFA11, NDUFV1, NEBL, NFE2, NFE2L2, NIBAN2, NLGN2, NPC1L1, NPEPL1, NPHP4, NPM2, NPPA, NPRL2, NPRL3, NR1D1, NR2F6, NRSN2, NT5M, NTRK3, NUDT4, NUP153, NUTM2B, NUTM2F, OGFR, OPHN1, OPRPN, OR13C4, OR2H2, OR2W3, OSBP2, P2RX1, P2RX2, PAAF1, PAK2, PAX8, PBK, PCDH1, PCSK6, PDE3B, PF4, PFKFB2, PGBD2, PGBD3, PHF20, PHYHIP, PIGS, PIP4K2B, PIP5KL1, PKLR, PKM, PKN3, PLA2G4F, PLCD3, PLCL2, POU2F2, PPIB, PRG2, PRICKLE1, PRKACA, PRKAG2, PRKCZ, PRR3, PTBP1, PTCH1, PTGS1, PTP4A3, PTPRN, PTPRN2, QPRT, RAB40C, RABEP2, RABL6, RANBP3, RARA, RASL10B, RCC1L, RDH13, REEP6, REG3G, RELN, RFX5, RGS6, RHAG, RHBDD3, RHD, RHEB, RHOBTB2, RIF1, RNASET2, RNF151, RNF187, RSPH3, RSPO4, RXRA, SAP30, SARDH, SARM1, SBSPON, SCAPER, SCARB1, SCUBE3, SCYL1, SELENBP1, SELPLG, SERPINB6, SEZ6L2, SFRP5, SGMS1, SH2D3A, SH3PXD2A, SHARPIN, SHCBP1, SHROOM1, SIRT3, SLC17A9, SLC18A3, SLC22A23, SLC25A37, SLC28A1, SLC30A10, SLC30A5, SLC35D1, SLC35F6, SLC39A5, SLC43A1, SLC4A1, SLC4A8, SLC5A12, SLC66A1, SLC67A1, SLC6A2, SLITRK6, SMTN, SNCA, SNPH, SNTA1, SNTB2, SNX15, SOHLH1, SP8, SPAG11B, SPDEF, SPN, SPTA1, SPTB, SPTBN1, SPTBN4, SRCAP, SRGAP3, SRPK3, SRRT, SSX2IP, ST3GAL3, ST8SIA6, STK11, STK3, STRA6, STX17, SUGCT, SULT1C2, SYK, SYNGAP1, SYTL5, TAC3, TAF8, TAL1, TAOK2, TBC1D16, TBKBP1, TBXA2R, TCTA, TEAD2, TFR2, TMC6, TMC8, TMEFF2, TMEM107, TMEM204, TMEM63B, TMIE, TMPRSS6, TNFRSF25, TNIK, TNNT2, TONSL, TOR1AIP2, TP53AIP1, TP73, TRAPPC9, TRARG1, TREML1, TREML2, TRIM15, TRIM17, TRIM65, TRIM66, TRMT2B, TSC22D4, TSPAN32, TTC7A, TUBB1, UBE2D4, UBE2J2, UNC5B, UROD, UROS, VASH1, VPS13D, WAS, WFDC3, WWP2, XK, YPEL2, ZC3H7B, ZDHHC24, ZNF287, ZNF318, ZNF337, ZNF444, ZNF445, ZNF479, ZNF496, ZNF76, ZNF835, ZNHIT6, ZZEF1
Column: gb-2007-8-11-r240-S13.xls-BL_not_es_Endo-Symbol
Caption: (ALAS2). Additional data files 3, 4, 5, 6, 7, 8, 9, 10, 11, 12, **13**  Additional data file 13Genes that are up-regulated in BCs when compared to endothelial cells  Click here for file

Paper: PMC2258184 (part 2 of 3)
